Paper: PMC12767437
Gene lists read by software from the paper's tables and supplementary files (Rummagene). Names were converted to human gene symbols, whatever the organism studied; row order is not kept.

Column: SCI-2025-8727203.nxml-Table_1-Gene
Genes (16): CHEK2, CASP8, MAPK7, MOAP1, ZMYND11, PPIA, RIPK1, P4HB, HYAL2, RPS3, IKBKE, GHITM, STYXL1, MAPK8, FAIM2, BRCA1
